Paper: PMC2965127
Gene lists read by software from the paper's tables and supplementary files (Rummagene). Names were converted to human gene symbols, whatever the organism studied; row order is not kept.

Column: 1471-2156-11-93.nxml--Gene; 1471-2156-11-93.nxml--Gene_BTA
Caption: A panel of **1**  The eight candidate bovine imprinted genes analysed in this studyCALCRGRB10ZNF215PEG3ZIM2RASGRF1PHLDA2TSPAN32
Genes (8): CALCR, GRB10, PEG3, PHLDA2, RASGRF1, TSPAN32, ZIM2, ZNF215
